Gene lists read by software from the paper's tables and supplementary files (Rummagene). Names were converted to human gene symbols, whatever the organism studied; row order is not kept.

Genes (9): VPS72, BRD8, RUVBL2, DMAP1, CFDP1, YEATS4, SRCAP, RUVBL1, ZNHIT1
Column: gkag1099_supplemental_file.pdf-0-Unnamed_0

Paper: PMC13732122
